Paper: PMC12537874
Source: Rummagene, which extracts columns of genes from supplementary tables. Genes are given as human symbols even where the study used another organism, and not in the table's order.

Column: 41598_2025_21156_MOESM6_ESM.pdf-0-OZ; 41598_2025_21156_MOESM6_ESM.pdf-0-OZ_1
Genes (8): C3 C4A CD1A SLC10A4 F3 CD4 PROZ F8
